Paper: PMC11024682
Gene lists read by software from the paper's tables and supplementary files (Rummagene). Names were converted to human gene symbols, whatever the organism studied; row order is not kept.

Column: CAC2-44-499-s001.docx-4-Gene_Symbol
Genes (227): PPFIBP2 STAT5A PHLDA1 STAT1 TBC1D7 AMDHD2 TLR3 RHEB CCDC93 RPS28 IL3RA CD247 FAP FCGR3B ASGR1 EMP3 MGLL TGM2 RALGDS TPI1 S100A8 PTGS2 GPD1L GABARAPL2 CXCR5 PTGER2 MT1X CD1D CXCL13 MGAT1 PDXK HLA-DRB3 RAB15 NOS2 SEC22B ATP6V1F TRPM2 GPBAR1 SCNN1B CXCR1 CCL2 GLMP CXCR2 FKBP15 LGALS3 IL10 YBX1 HSPA1A CAST RPSA CD80 PDCD1 CXCR4 DENND5A IL10RA CD83 SGSH CD79B CSF1R TBX2 CAVIN3 SCARB2 PDGFC CXCL12 CNST ZNF438 SLC27A2 SPRING1 ATP6V1C1 GSTO1 ARG1 USF2 CD38 TGFB1 TMED10 CD274 HLA-DRA PRRX1 TMPRSS2 NPC1 GPR183 TRIM33 ATP6V1G1 HLA-DPA1 RMND5A KLHDC8B CHST15 PLEKHB2 OSTM1 TLR4 SELL ALOX5AP UPK1A ANKRD12 TXN CD48 VGLL1 CSF3R SLC9A2 CXCL10 MMD OTOA TGM3 BRI3 CSF1 RNF128 GAPDH ENTPD1 NPL PLAUR HMGCS2 ITGAM PKM CSF2 SEMA5A VEGFA IL4R CDCP1 BHMT FUT4 CD74 TRAK1 TFRC GNPDA1 CXCL8 ITGB1 TMEM97 CCL21 CORO1C OLR1 CCL5 CLEC1B STAT3 PI3 HMOX1 MAFG HLA-DQA1 JUN CYP4B1 CCL19 CYP2J2 CCL3 FOXP3 SSR2 MAPK6 CD14 CD36 ZNF316 ICAM1 PLXNB2 ACVR1B SCNN1G TNF FAM174B ITGA2B CD86 ID2 TPRA1 CCL20 GATA3 SLC43A3 CCL18 CSF3 S100A9 ZFAND5 CSTB SNAPC1 CD79A CAPN5 STRBP ITGB3 GLIPR1 MT2A DNAJB1 VPS18 ANPEP GDPD3 ITGB5 ATP6AP1 GBE1 ITGAX TOX3 CCR2 RRAGD IRAK1 PTPRC KRCC1 CD33 MSN CXCL11 CCL4 PALLD CD69 GAREM1 PLEKHG6 CXCL9 AHNAK2 CD34 MFSD2A KCNAB2 FBP1 PLPP3 IRAK2 UPK2 SPINK1 FNIP2 TUBB6 DARS1 GPR84 CCL8 CEACAM8 FNDC3A SLPI THBS1 IDO1 LYSET UQCRC2 MT1G TNFSF15 CD300C ADIRF MIF SLC11A2 BNIP3L PPARG APLP2 CDK6
